Paper: PMC13594409 (part 2 of 4)
Source: Rummagene, which extracts columns of genes from supplementary tables. Genes are given as human symbols even where the study used another organism, and not in the table's order.

Column: IMT2-9999-e70172-s002.xls-S6-Table_S6_Differentially_expressed_genes_in_proliferative_CD4_T_cells_between_patients_with_severe_disease_and_healthy_controls; IMT2-5-e70172-s001.xls-S6-Table_S6_Differentially_expressed_genes_in_proliferative_CD4_T_cells_between_patients_with_severe_disease_and_healthy_controls
Genes (2318): ZNF235 UTP25 DOCK5 RCL1 KDM7A WDHD1 TMEM156 ARHGAP5 CRCP LCLAT1 ZNF410 XRCC2 CSNK1G2 TMEM87A ATAD2 NDST2 ERMP1 AGO4 SH3GLB2 CTBP1 LMTK2 TSC22D1 AGK STAU2 USP13 PPP2R5A YBX3 ST7 SIAH2 RYK ATP6V1A FOSB PAPOLG RBFOX2 AFDN SYNJ2BP DOT1L ZNF652 KLF7 DHX9 IFT74 PHF10 CSNK2A2 SLC25A12 BACH2 SMAP2 CCSER2 RGPD8 SUSD6 HLA-DRB5 TGFBR2 UPF1 TSPAN5 CENPE CDC25A GZMB ARNT PIGK MREG SESTD1 PDS5B NEDD9 MORF4L2 SPATA13 NRF1 WSB2 ITCH ZCCHC2 MAML2 CSTF3 ZNF451 EZH1 ATP11A CIP2A CIT EHBP1 COL8A1 ZNF700 MAN2A1 NSMCE2 FRMD5 CHEK1 STAG3 FNBP1 RUNX1 ZNF611 GAREM1 SIPA1L3 IPO11 KIF14 MT-ND1 TRAF3 CDC42SE2 SLC16A6 TYW1B FANCC XKR6 VPS13C PCYT1A EIF1AY SSH1 ALKBH1 ZFYVE16 CAMK1D STAG2 IPMK DPH6 ADARB1 ITPR2 SIX3 NME1 ZCCHC3 MAML1 RAB21 RCAN1 RPS6KA5 SRGAP2C MEF2D TPK1 ZNF107 DNM2 DNAJC24 RPS6KA2 RUNX3 MT-ND6 CARM1 SKAP1 CCDC77 MTREX GRAMD1B CDK19 CAMKMT AURKB XRRA1 GPBP1L1 NDC80 GOLGA1 CMIP NLK PRDM4 SMC5 PRIM2 RAB3GAP2 ALMS1 MTBP RNASEK DTNB PUM2 ARHGAP26 FKBP5 NPLOC4 RMI1 COMMD3 TCF12 CCDC88C STT3B SSBP3 ATP10A ATR SIL1 HELZ AGFG2 UGCG PRKRIP1 MAP3K2 FYCO1 TESK1 PDZD8 CSGALNACT2 SEPSECS HDGFL2 PCBP2 GGPS1 TENM1 SCFD2 RPRD1B MACO1 DRC8 TTI2 SEMA4D BICDL1 PRKDC RAB12 RAB11FIP2 IL2RA RP2 WDR70 MXD4 CHTF8 CCDC92 PCNX2 NT5C2 ZNF609 STK3 HABP4 PUM3 BARD1 ATP13A3 HACD3 RFX7 ASH1L ZNF124 PGRMC2 TBC1D31 L2HGDH GTF2H4 MSH3 MVB12B TBK1 RAB28 DOCK9 SPIN1 PICALM DUS2 IFNAR2 TBCEL ZBED4 ADPRM RPL36A MFSD6 ZSWIM6 POLR1B ASB3 RBM14 MAP2K4 ZNF518A FAAH2 RC3H1 RAD51 PHF1 ZNF407 ARHGAP25 EXOSC6 SFMBT2 CWF19L1 ZNHIT6 AFG1L FOXO3 TAP2 PDXK PTPN2 XPR1 SRCAP FRS2 OGFRL1 RDX EML4 AKT1 SUCO C1orf21 BUB1B SMIM7 CD2AP DPY19L1 WWOX HSPA14 FANCI UQCC1 PPFIA1 ALKBH8 RPS17 NCOA3 TAB2 TANGO6 DUS1L KIAA0825 RPS6KB1 ZNF251 STK24 CCNYL1 NBPF19 MXI1 SLC25A28 ZNF484 CD82 PDE7A AP4E1 AGAP1 BCR POC5 NPM3 AIM2 RBM27 AP3S2 CDC34 SLC25A42 TLK2 PRRT2 ATG5 ERCC8 RAD18 WDR20 ADAM9 MLLT1 SGCE SRGAP2 HDGF OVOL2 TMEM65 ANTXR2 TRIB1 TENT4A YES1 STAM2 TFCP2 ZEB1 USF3 IMPA1 ZNF236 BCL11B GIPC1 MAPK9 TPGS1 SEC31B BTBD2 VKORC1L1 RAPGEF1 AKAP13 ARHGEF26 ARHGAP19 GALC MIGA1 CEP95 MICALL1 KMT5B FANCL ZC4H2 TRRAP SEC24A DCAF6 GALNT1 AGPAT5 USP37 NAA15 METTL8 PRR5 OTUD3 CAMSAP1 TIMM23B ACAD11 VPS33A RASA2 RPS6KC1 USP45 NUP88 EBP IL18R1 ICOS SNAPC3 FBXW7 KLHL5 RPTOR LFNG WIPI1 CALU ZYX SSX2IP LDAH ST8SIA4 FBXO11 KNL1 SLC10A7 TET3 SRGAP2B TIMM10B BLM RINT1 MYBL2 WWP1 CLIC5 HERC4 ACVR2A PPP1R21 UCHL3 TTC27 QSER1 SYS1 BORCS5 ATE1 SLC39A9 SOS2 NDUFB8 CRAMP1 DIS3L2 VKORC1 FBXO42 TGFBR1 TFDP1 WDR3 RPS10 MBD2 LARP4B ABCC1 IGF2R CPEB4 TGFBR3 MAP3K14 ACBD3 STIM2 MARK3 FAM117A NOL12 DPY19L4 BCL2 GCLC SLC1A4 ADD1 KCNMB4 TTC7B DDX19B CBFB SCAF8 NRIP1 ZNF710 ZFAND4 SLC35D2 RNF220 NSMF SRF PECAM1 MYO5A BAIAP2L1 DPM1 SAMD4B C9orf40 TRAPPC9 COMMD10 SLC7A6OS REPS1 TRIO RAB24 MRPS17 KIF2C CHSY1 MBTD1 SLFN11 TADA2B GNE ARMC9 EVI5 IKZF2 PARP14 EHMT1 NAA10 SNX14 MAPKAP1 ZMIZ1 THADA PDXP ATP11B HTT ESR2 SAP130 SLC35F1 UBE3D KMT2C CSNK1E PDSS2 SLC38A9 CNOT11 AGPS MAPKAPK2 CCDC138 COG8 STK39 MRPL23 PPP6R3 XRCC4 NOL10 SLC15A4 ST8SIA1 LRRK1 TAF3 KLHL8 NUP54 PYHIN1 PISD KCNQ5 MAGI3 DYRK1A MIOS SHOC2 GLS ZNF688 TG C9orf85 TMEM267 UTY ATG16L1 P2RX5 CCDC102A ACACA VTI1A DISP1 RFWD3 RIPK1 RNGTT CCDC150 TMEM238 ATF7 BCL2L11 CBFA2T2 MCF2L2 SMIM13 SH2B3 CYSTM1 MANBA USP12 EPC2 ARSB CBX4 VCAN USP34 GPR155 SNED1 CFAP44 THEMIS UBR2 RBM38 TRIOBP GMNN SEC22A ESCO2 SLC23A2 DENND4C JAK2 ROCK2 TRAPPC10 ERLIN1 SBNO2 ELP4 ATL2 ABHD3 LLGL2 F8A1 NAMPT KBTBD2 TAB3 FCER1G FBXO45 BBX RNF111 ERO1A GLRX5 FMN1 ARID1B DGAT1 CEBPD SPIDR FAR2 OSBPL9 SLC60A2 ZNF789 GFI1 HECTD4 PIK3R2 PRKCQ MED13L LRRC37A3 RASGRF2 JMJD1C MTHFD1L ZNF598 SELENOI SARNP ACER3 DAAM1 KIAA0232 ZBTB20 WWP2 TMEM268 ARHGAP15 SPATA1 ST3GAL5 ZNF212 MXD1 ZMYND11 STEAP1B DDX60L BTRC SERINC5 SLC30A6 PPP2R5E TTK YEATS2 YIPF6 GPRIN3 ERP27 CDC45 FBXO34 ZNF280C SPPL2A UBP1 DENND6A CENPS PTP4A1 PCNX1 GPD2 FXN ARID3B GSPT1 GPHRB TXNL4A ERCC6L ANKUB1 PAN3 CENPB TRIM24 RYBP HEXA PLXNC1 NUP214 SAP30L TMEM140 IFI30 PLEK STK40 SIK2 AXL OVCA2 FBXL17 TAOK3 FOXM1 CORO7 BLZF1 GPATCH2L RNF157 NAA50 IMPA2 DOCK10 PAM PRMT3 GPR85 SLC9A8 ZDHHC21 COPRS MAPK1 SLFN12L UBFD1 N4BP2 MAP4K5 GDAP2 DHX35 ZNF420 PSMD5 G2E3 DDX3Y PPP3R1 MIB1 DSTYK EXT1 ZNF367 FAM20B U2AF1 CEP295 SRBD1 ANKMY2 ANKIB1 NFKB1 LRRC42 QPRT CD70 GDAP1 GPHN UBR5 B3GALNT2 KMT5A PCBP3 RASSF3 MARK2 TMEM181 FNIP1 ZNF587B HNRNPUL2 CCDC7 AUH ZFAT HIPK2 CUL3 ECPAS GOLGA8A CDC14A TNRC6C TUT7 ENDOG CPEB2 C8orf82 SH3D19 SNF8 ZNF337 SLAMF7 STIL RHBDD1 UBE2M ANKFY1 SGPL1 PCCA HACD2 PRPF18 MAN1A1 BRI3 FGFBP2 BTAF1 LTN1 INTS2 CCDC146 TNKS2 DDX39B CHKA MICU2 DPP8 CAMKK2 FAM168B NETO2 ASPHD2 DSCC1 RPL17 NSUN3 MTF2 HBS1L RANBP9 PARP9 GPR25 ANKS1A TMCC1 INPP5D AGTPBP1 TTC4 SMAD4 TMBIM4 PEX13 FBXL4 COP1 GFPT1 RARS2 VEGFB LYZ DDHD1 KLF12 EXOC6B PYURF PRKACA ZGRF1 MON2 LDLRAD4 STRN4 SLC35A5 CARD11 PGGT1B SNX24 OTUD5 TJP2 LIN54 ELMO1 ARL17A NAGLU CENPO TAF1 CNNM4 MORC4 FAM193A ANKRD28 RALGAPA1 ZNF254 BTBD10 WDPCP PLPP1 TRIM66 TIAM1 HIBCH FAM89B CAB39L GNB1 TRMT13 ADAP1 SPPL3 SMARCAD1 DNAJC21 PPARD STXBP5 SELENOO PTRH2 OR2M3 ATG7 SNX25 TADA2A ZNF718 TYROBP NUP35 RAD23B DNLZ SLFN13 MBD3 HNRNPD CASTOR2 SCAPER PPP1R16B MAP2K2 DENND1B FAM13A GNA12 RICTOR PTPRA TEX2 ENOX2 CMTM8 ARMH4 AOAH ACBD6 CUL2 MYCBP2 SLC45A4 GMDS ORC2 LARS2 PIBF1 POFUT3 DYNLT1 TET2 SGMS1 ARIH1 QKI GNAI2 TNFSF12 CEP152 GTSE1 SPON2 APC LRRC37A2 FARP2 GFOD1 MTMR1 BCL6 PHACTR4 OTULIN EPS15 PSMA1 KLHL2 GOLGA4 SPOPL SNX13 ERMN BRD1 PBRM1 TMTC3 PRKCB BRMS1L NCOA6 XPO4 CSE1L CAPN15 ZDHHC20 SQOR RAPGEF6 MRPL1 LSM14B WDFY1 UBE2R2 HIPK1 SPICE1 R3HDM1 SLC27A2 NDUFC2 ACTR3C MINDY3 NPC1 PIGU TTC7A TMEM250 MSH5 PITPNC1 INTS7 AKAP8L CRIP1 POLR2J3 ANKRD33B VOPP1 CERS6 INO80B PACS1 MSI2 DCAF5 CD302 MDN1 JOSD1 AREL1 ZNF33A BLOC1S1 RNF103 KIF18A HMMR PSKH1 BCAS3 THOC1 LDLRAP1 STK35 DOCK2 MICU1 ZCCHC4 ABHD14A NOD1 ZFY USP24 NKRF KIF13B TAPT1 CLOCK MCMDC2 PLK4 TVP23C B3GLCT MPND SHLD2 SLCO3A1 PLCL2 SAMD8 BLOC1S5 FASTKD1 HEBP2 CBLB DEXI INCENP GALNT10 KDM3B BRD7 RPL41 GSK3B ODR4 TEX14 SLC16A1 FBXO33 USP30 PTBP2 GPATCH2 PRKCH QTMAN KLRK1 ARHGAP35 DNA2 MLYCD TRAK1 NT5DC2 GPR132 TXLNA ZBTB21 TCF3 ZNF398 CHST5 DENND1A AHCYL1 CMSS1 PVRIG EYA3 HS2ST1 EXOSC3 CD38 EGLN3 FECH CLIP4 PTS RAP1GAP2 MTAP ADAM17 MOSMO TRPC4AP METTL15 TATDN2 SBF2 ITK LRCH3 ESYT2 RNF13 FOSL2 SENP5 GRAMD2B MICAL2 PAXBP1 SRP54 MCM8 MYO9B WRN SCYL3 NUBPL ASPM ZBTB11 PAQR3 CDC7 FILIP1L RFC3 PRKCE TLR1 PDE4D IRF9 IPPK CCDC85C ATP8A1 CCDC134 URGCP LPGAT1 ARL15 PDE3B ANLN EPB41 MTA3 SLC25A26 ZDHHC18 TRIM33 MTA1 APLP2 PI4KA MGAT4B TCF20 NDC1 TM9SF3 MED12L GSK3A TRAPPC11 TBC1D5 NELFB TXNDC5 TTC21B RAD51B CEP85L GIMAP5 PLEKHM3 SPINDOC ADD2 ATXN3 RTKN2 FOCAD CLYBL MTCP1 VWA8 CABLES2 PHTF2 VMP1 CDC73 CDC37L1 GRK3 PIAS1 UTRN THAP12 SPAG1 NCAPG DAZAP1 USP47 FCN1 GRK6 LMBRD1 TOGARAM1 ARPC1B XYLT1 MYO10 CCDC9 PIP4K2A PTEN LIN9 ATP9B HMBOX1 ERVMER34-1 LY75 INVS PGAM5 FBXO28 JUND S100A9 TMEM135 ANAPC10 LYSMD3 DOCK8 RABGAP1L LRCH1 SEC24B UBR1 ARFGEF1 NCF1 ZNF529 BTBD6 BACC1 CDV3 MFSD12 RAI1 SIPA1L1 TRIM13 SETD5 NSD2 ADCY3 GTF2A1 EFR3A TNRC6A CHST11 CSPP1 TTC33 BOD1L1 KCMF1 CMC4 ASAP1 JUN PALB2 TTC5 BRIP1 ARHGAP21 RRAS2 DEPDC1B PRDM10 TXNRD1 GLMN CAAP1 RAB10 BIN3 SPAG9 LANCL2 UBASH3B EEF1AKMT4 ANKRD17 IL1RAP FBXL6 NDUFA9 VPS41 DNHD1 SDC3 SP3 CLASP1 PACRGL MT-ND4L STRN3 IFT80 CASD1 POLQ ECI1 TMEM164 RRP36 BMPR2 ADAM19 MGA YRDC GET4 SCFD1 PARPBP UBE2Q2 C9orf72 NAA35 CSNK1G1 KNTC1 SMARCAL1 CEBPB VPS8 LPP ABHD17B UNK FOXJ3 KDM2B FANCA IPO4 KHSRP DNAAF5 MKLN1 CDC27 RAB4B NSF PPP2R5C SAMD12 PCBD2 COMMD7 PPDPF RNPEPL1 TRPS1 PLEKHA7 AKT3 ANKRD46 CEP83 EXOC1 USP25 TERF2 FOXK1 PCLAF UBE2H ARAP2 FBXW8 MASTL LCOR GRK2 EMG1 NSMAF TBC1D2B RAB3GAP1 STX2 CCL4 CAPN10 HEATR1 SLAIN1 TLE4 ULK1 SLC1A5 TNPO3 CACTIN COX10 TRAPPC12 ZCCHC7 HMGXB3 NARS2 SPDYE2 POLH TUT4 AHCTF1 FAM193B TRAPPC13 FAM117B ORC5 MED27 E2F1 JMJD8 PKIA GPCPD1 ARPC4 YTHDF3 KIF4A ERC1 MXRA7 FAM107B OSBP ZNF101 TMEM41B TRIM59 CEP85 ARHGEF18 ZNF346 APOLD1 CELF4 MYSM1 IRAK1BP1 RNF38 EEF1E1 FBXL3 DENND4A KIAA0586 OPRM1 XYLB GTF2H2C ADNP2 HIRA KAT6A BRCA2 MAZ MEGF9 NADK2 IL21R PAG1 IQGAP2 HEATR5A CNOT6 PPP2R2A RAP1GDS1 MYB FBXL14 CARS2 PREP PPP2CB WRNIP1 ZDHHC17 LRRC8B NEK7 ATP2C1 POLA1 BPTF WDR33 NR2C2 EEF1G RTTN RLF TRIM28 LACTB WTAP GLYR1 DTL ATMIN ZNF569 RNF19B POLR3B NLRP1 ISY1 INTU PINX1 B4GALT5 USP32 NCAPG2 ADAT2 HDAC8 ICE1 TXK PUS7 ERN1 CWF19L2 HOOK2 DIAPH1 IMP3 LRRC37B OSBPL8 SCLT1 RBAK GALNT7 CUL5 TRPT1 CTU1 BIRC6 PINK1 ZDHHC13 GALK2 TOX2 ZNF814 FANCE PRDM2 ZCCHC14 TBL1X MLLT3 FBXO10 CCDC91 ATXN1 MRPL12 NUP153 TARDBP DDT SNX9 TTC19 LHFPL5 HJURP COG5 COG6 RABL6 RREB1 CD99 FUBP3 GOSR1 STXBP4 ZXDC STRBP PSAT1 FEM1C AGPAT3 METRN LIN52 CHPT1 MED13 TASP1 IL7 PPP3CB INPP4A OSBPL11 TMEM62 SEL1L3 LLPH CENPP CATSPERB ARMH3 GATAD2B GOSR2 IFNLR1 RALGAPB UVRAG TMEM203 ZNF831 TMEM273 FYN MDFIC RAB11FIP3 TBC1D17 NBAS VAV3 AGO2 SMARCD2 KSR1 SREBF2 PGP ATP11C SRSF9 KIF23 PSME4 NEUROD1 PPP3CA SOCS3 ERCC6L2 HGSNAT DTD1 ARL6IP1 TFDP2 ARHGAP12 OPN3 CDK9 KLF13 RAB22A PMS2 ANKRD11 DCUN1D3 DUSP5 VEZT MTMR9 CDKAL1 LCORL TDRD3 RASGRP1 ZDHHC14 ABL1 KCTD2 ZNF777 IFITM3 EIF2AK3 STAG1 BOLA2 TMEM127 SENP1 LNX2 ALYREF ZNF765 PUM1 SIAH1 DGKQ SLC35D1 TANK ZC3H18 UBE2W FRAT1 MED18 METTL6 APPBP2 CSNK2B ALDOA PPP2R1B FNTB GRK5 FAR1 SLC2A4RG ZMYND19 SLC33A1 MCTP2 TNFSF8 LMBRD2 ANO6 ANKRD36 MNDA SMYD3 UBR3 SIDT1 ITFG1 CCZ1B ZNF41 TNIP3 PBX3 TAF2 ANKMY1 KIF21B HIVEP2 MNAT1 ARHGAP31 DNAJC16 RC3H2 UBE2O TMEM245 CTSD ATAD5 ELK4 DPP6 RASA1 GEN1 PTAR1 LRBA CPEB3 CCZ1 CLPTM1L CNPY2 AFF1 CD81 ATP2A2 ACVR1 NDUFAF5 YTHDC2 TXNDC16 RPS10-NUDT3 INO80D ENTR1 E2F7 SYNE1 TMED7 CDC25C ZNF567 HPS5 NUP205 ZSCAN32 AHI1 AHCYL2 C1orf122 C2CD5 CREM SGPP2 MMS22L RBM26 ZDHHC8 SLC16A4 ANKRD13D GPATCH8 EFL1 RCOR1 NFE2L3 CDK13 INO80 PCNX3 UPK3BL1 TNIK CEMIP2 TBL1XR1 CLUH PIK3C2A COG7 FNDC3A OTUD4 CTDNEP1 GABPB1 RNF169 TRIM37 R3HDM2 MLH3 WIZ HIVEP1 FAM184A TRIT1 IL12RB2 DMWD ZNRF1 MYOM2 EIF4E3 CCNE2 SLC35A1 NPEPL1 ARL8A FHIT MTMR12 DISC1 FGGY MALT1 PM20D2 USPL1 PRRG3 BUB1 STIMATE SKIL NFATC3 FAM3C ANGPT2 JMY CEP162 TENT2 MZT2B RALGAPA2 TULP4 SLX4IP ZNF738 HIGD1A SNX15 FLNB POP1 TBC1D10B AGFG1 VPS13B EPHA4 CNBD2 RAB1A TAF4B ELL2 USHBP1 CTCF URI1 PIK3CB GBF1 LRIG1 AKNAD1 NENF KIF20A ZNF682 AKAP1 FBXL20 USP7 DTHD1 CRYBG1 AKAP7 CTDSPL2 ZNF227 MTFR2 LARP4 ZRANB3 FNIP2 ATRN RNF34 FRMD4B SLC71A2 CENPA NPTN CNOT6L PHTF1 SUCLA2 SLMAP MARK4 ERI1 BTBD7 RHEBL1 NCK2 ZNF75D ST6GALNAC3 ZNF678 ATP8B1 TNKS PRC1 GAN HDAC4 MEX3C KIF18B TAF1B TMX3 RMND5A HAUS7 LRP8 BICRAL MKNK2 DTNBP1 IMMP2L PPP2R2D ETFDH TMEM120B TFEB STAT5B ZFR PLCXD2 TBC1D23 MBIP CD59 TLK1 PDE5A PANK3 ZFAND6 SMG6 STAT4 PRKCA CDYL FBXO15 CEP192 RBL1 TBCK ZMYM2 SLC7A1 CASK TTLL5 RABEP1 EI24 PHLPP1 PCNX4 TMEM131L SLC11A2 RHOC SETBP1 EIF4A1 ZNF565 SHPRH ADCY7 PKD2 SIK3 PTER CLEC16A S100A8 DBF4B SMAD7 NAA25 ABCB10 IL15RA WEE1 NDUFAF7 CCNQ TMEM168 PPP1R12B PARD6A MAP3K4 NUF2 ICA1L CLASP2 CEP55 TAF5L PHF2 GPR19 ZNF654 PKN2 DIAPH3 SLC12A6 PLEKHA2 PMF1 TGFBRAP1 PBK C11orf68 LYST MTFR1 GPR18 RPS6KA3 NDUFA11 PKP4 RERE SSH2 SLK DDIAS EIF2AK2 FBXO38 TRAPPC8 WDR26 SRM GPR137B UBE3C IMMP1L ZFYVE26 PPP1R35 PYCR2 RORA ZNF100 ARHGEF3 TRPM7 ECT2 USP9Y PSPH ARHGEF7 UBE2Q1 MIPOL1 HERC1 EXOC2 PITPNB DCUN1D2 VIRMA JARID2 NFIL3 SESN3 KIF3A RIC1 BCLAF3 GTF2F2 ACTR2 WDR62 PSMA2 TAF10 FARS2 SEC61A2 AP3M2 SRSF2 KDM6A FOXK2 YTHDF1 ZNF14 YWHAG PIGB EXOC4 SLC36A4 SOS1 SPTLC3 MED14 TSR3 OOEP UBA6 MTMR4 SLC39A11 UHRF2 RFNG FBXW11 SAP30 IQCB1 RNF121 CCDC71L ASXL1 SLC35D4 SFMBT1 DHX57 GSTCD NF2 DIP2B MED26 ZFC3H1 PPM1B ARL4C NME7 TRIM34 USP15 SMCHD1 KCTD9 SLC35E1 NDUFA7 IPO9 SAMSN1 SNTB2 MAFG BRAF MRE11 SMAD3 PITPNA ACSL4 CD55 FURIN NCOA1 KANSL1L PPAN SLA SLC12A2 PSEN1 IRF4 FNDC3B SMARCA5 CEP44 KIF15 ANKRD13A BABAM1 ARFGEF2 DYRK2 LRIG2 UBE2E1 DLGAP5 CDKL1 DLG1 PDIK1L AEBP2 CYP20A1 ARID2 ZNF782 PTPRJ THAP11 SLC35F2 PLCL1 RPRD2 UBXN7 SLC4A7 CCDC6 AP3B1 ZRANB1 GPD1L COPB1 DUSP16 GNAS AP5B1 KDM4C SPATS2L WASHC1 UST PARL PACS2 ZNF736 ZFAND3 RFX3 TUBA1C SMURF1 CLDN11 FUT7 HMG20A FANCM MGAT5 LIMD1 BMP2K CNN2 REEP3 AP4S1 BABAM2 UBE2F SIMC1 DEPDC1 PELI1 MAP3K3 E2F3 SNX29 WDR43 ARL17B PELI2 CAB39 MAP4K3 RHOQ ZNF589 TSPAN18 BORCS8 ZFPM1 ZNF292 EID2 MT-ATP8 IRAK3 MAPK8 CAMK2D ADAM10 EPG5 CELF2 RELL1 SLC39A3 EVI2B STIM1 SYNC TRMT11 DYM MECP2 BBS9 MTMR8 RBM41 HACL1 MSANTD4 PIK3CA NCALD ARID4B SEC24D TACC2 CDCA2 NBEAL1 CCNY GCNT2 GMEB2 POLA2 MELK NEK2 R3HCC1L PEX14 CDK2AP1 CDK17 DDI2 NUMB FAN1 HECA STRN APPL2 EYA1 CNOT4 TRIM62 TTC17 CCNT2 SCO2 WAC LMBR1 EIF4G3 ZHX3 HAVCR2 ZFX TSHZ2 CPLANE1 KLHDC4 ARPC1A ABL2 RIN2 PDGFA FKTN CALML4 RNF19A RUNX2 SS18 ZNF169 RTN4IP1 MFAP1 ANKRD23 RAB5C GPS2 FAF1 VPS50 FAM168A ITPR3 CHUK PCGF3 HSPBAP1 LDB1 ANK3 LYN THUMPD2 MAPKAPK5 FRYL SLC35F5 NSD1 AXIN1 ARL2 MAP3K1 SOCS1 EXOC6 ZNF644 EIF5AL1 NPIPB13 NDUFAF6 GLCCI1 ACSL1 FOXO1 SEPHS1 VPS13D BRI3BP RABGAP1 RAP2A IFFO2 CDRT4 ZNF827 SMARCA2 GPR180 RUFY2 RABL3 CUX1 SVIL OPA1 VGLL4 METTL16 HS3ST3B1 RCC1L TNFSF13B MCU FGFR1 NHEJ1 CRTC3 MAP4K4 TMTC2 PITPNM2 FBRSL1 SIRT1 CCNE1 SMARCC1 ZNF148 TMEM161B GATAD2A IL2RG PTP4A2 EXO1 NCOR2 AVEN UBTD2 TMEM131 BCL7C FUT8 DEFA3 TOM1L2 SLC20A2 TBC1D22A ULK4 GIT1 IP6K1 CEP128 GNPTAB ZHX2 CREBBP WDR11 TRIP12 AMFR ZNF852 YPEL1 C11orf65 GIGYF2 WDR7 ZNF708 DLG3 ADK AMBRA1 MCM10 SLC30A7 KIDINS220 UBE2S NPHP3 SPECC1L SLC25A33 SLC25A53 PREX1 WDR44 CRK PPM1L FBXW4 MAST2 BRWD3 YAF2 ZMYM4 PDE8A DMGDH UBE2Z SDHAF2 APOO MT-ND5 GATC AMN1 ADNP DENND5A MSR1 SYNJ1 PAXIP1 LRRC8D TSLIG3B ANKRD44 SLC9A9 FAM135A GCN1 POLE2 LRRC8C XPO7 ASB7 SSBP4 FLCN RB1 ITPR1 DHRS7B NFAT5 MED6 DICER1 ERCC6 PTPRCAP MRGBP SLC2A13 DHCR24 RNF185 BACH1 NIPA1 MED23 UBXN11 SCMH1 FOXN3 ABHD18 PRH1 MAGT1 ALCAM ZNF286A TRERF1 VPS54 DCAF1 C11orf71 CD63 ARHGAP11B FGF23 NOCT EEFSEC UBE2K ST3GAL3 PGAP1 RETREG1 INKA2 KDM4A SLC35A3 ASCC3 TBC1D32 ABHD17A SLC9A7 SYNE2 TENT4B PDE4B PTPN22 TOP2B SPC25 GPR171 OTUD1 AFF3 WASL REV3L PPP4R3A MYO1D ERBIN WDR53 FAM222B ATAD2B ATG10 RAPGEF2 FAM120A PPP1R14B HNRNPAB HLCS KIF11 TWSG1 GNAQ SLC25A6 MTMR3 GNA13 FLVCR1 IFITM1 PHC3 VPS33B DEAF1 TARBP1 HNRNPH2 ZNRF2 ORC1 PSPC1 TYW1 PSMD12 PDSS1 KLHL20 SHCBP1 NOMO1 FCHSD2 ANKHD1 MOSPD2 ZFYVE1 DHX36 TIGAR SRPK2 KIAA2013 OXSR1 MYH10 MCM9 NCOA2 ZNF280D DPYD ATF6 CCR5 NUP98 NCAPD3 ZMYM6 KDM1A SLC27A4 EVA1B CHIC1 L3MBTL3 SHQ1 MAP3K5 ZFP91 XPO6 ATXN7L1 ETV6 BCL3 ESRRA MAPK14 MIS12 ESR1 PI4K2B VRK2 ABCF2 ZDHHC2 EIF2B3 PHACTR2 XRN1 GRAMD4 XRCC3 PLEKHM2 FRAT2 ZNF438 RAF1 EIF3B UBAP2 AKAP10 KAT2B HRAS UBN2 POU2F1 NIPBL B3GALT6 FDX2 CAPNS1 CD96 SPSB1 S100A12 UBAC1 PRPF40B CCNG2 MPP7 CTNNA1 PIK3R5 MAGED1 DIAPH2 UBALD2 CDYL2 ATP5PO ASH2L PPARA CPNE8 ATF2 ATXN7 EMSY BEST1 EFHD2 NUFIP2 LARP1 MAN2A2 PDS5A STXBP3 COQ3 FOS IRAK1 FBH1 SUMF1 CTSZ CEP120 SUSD1 PARP4 SNTB1 GAB2 DNAJC1 KLHDC10 MBD5 SPTLC1 TUBGCP5 TSNAX HIVEP3 PHF21A TBC1D15 CNNM3 ANKRD13C STX11 KLF2 NBPF9 TRIM23 INPP5A RCC2 FMNL1 PFKFB3 SUCLG2 WNK1 CHMP4A KANSL1 MAK16 ZEB2 DNAJC13 TSNARE1 PHC2 FAM13B PPTC7 FRK DGKH TOP3A SYTL3 DAB1 MEF2A ZNF544 NDUFA13 SGPP1 IGSF9B KDM2A CEP97 TIAM2 UEVLD BICD1 CTLA4 NUP160

Column: IMT2-9999-e70172-s002.xls-S12-Table_S12_Significantly_upregulated_genes_in_CD8_T_cells_from_patients_with_mild_disease_compared_with_healthy_controls; IMT2-5-e70172-s001.xls-S12-Table_S12_Significantly_upregulated_genes_in_CD8_T_cells_from_patients_with_mild_disease_compared_with_healthy_controls
Genes (1178): RSPH14 UBALD2 GNRHR KIF7 KCNQ5 HTR1F SEC22A BACH2 IQCH LDB1 DCDC2B SPIDR TTC9 ARHGAP20 CTAGE6 BRD1 SYNC TNS3 ZNF708 IL36R NYAP1 TP53TG3D KCNC1 INPP5A S100A13 KCNQ1 SH3GLB2 MATR3 TMEM121 MAP2K4 PPP2R2D IL26 EIF4A1 CSNK2B TCFL5 ADAM12 OMD GPR153 NDUFA7 PALD1 TP63 ABHD17C FAM89A AGBL4 RNF169 SHISAL2B ERICH2 SHPK FNDC4 ADAMTS17 SYCE2 EIF3B KCNMB3 HSD11B1 NUDT10 TLK2 LFNG SLC8A1 SLC6A3 SV2C SLC10A1 COL10A1 RHCE NFKB1 GNB3 MFSD6 LHX4 XIRP2 OR2B6 SPTBN2 RARB CTU1 RAB12 FBXL16 EPB41L3 MOSMO C6orf58 ZNF775 CNGA4 SOCS1 ARC RNF38 CASTOR2 FBXL17 AGAP6 OPN3 FZD8 ZSWIM6 CRHBP ADGRE3 PRKCA GPR173 HNRNPUL2 EDA EIF3CL LRRC37A3 AQP9 GLIS2 SNF8 METRN AMZ1 TMEM250 TG RASGRF2 NT5C1B TFAP2E KCNG2 FKBP5 CENPA CHKB UBE2Q1 OGN CEBPD PHLDA3 GRB10 NPB SDHAF2 TTLL10 NOXRED1 KRTDAP DEXI TUBB8 KLHL4 C1QTNF7 AUTS2 CHRND OSMR GYPE RPS2 LRRN1 GPS2 MYH10 TMIGD1 SMAP2 USP9Y CTNND2 DIABLO TLR9 GPR156 SSBP4 TBPL2 DLEU7 ZNF787 ZNF777 SLC4A5 NUTM2E MGAT5 SLC7A1 SRM ZNF565 ADAMTS8 F8A1 ALPL RFX7 KRT23 PLEKHO1 INKA2 STOX1 MAPK14 CLVS1 GPSM2 LRRC17 SYDE2 DDX39B TEX52 C7orf25 NBEA KLRC4 IFIT1 TIGD5 TLX2 RETREG1 FBXO10 SHB RMI2 TMEM200B ADCY3 OR1F1 KCMF1 OGFRL1 HCN2 DNAH9 RFNG KIF26B HIGD1B SOAT2 LMO2 BCL7C ATP2C2 PGP FIGNL2 ABHD17A LENG9 RLBP1 TSNAXIP1 CPNE9 LYVE1 BOLL P4HA3 OTUD7A ATP5PO IL34 CAMP KRTAP5-1 OTULIN STAG1 RAB9B DIAPH3 NDUFB8 MRAP BICDL1 SMIM18 CXCR5 SCN3A THSD8 ABHD14A CLDN20 MRGBP PTGFRN PARD6G ACP4 ZNF853 LHFPL4 MAFB SLC36A4 SLC39A3 IL2RG MAP4K3 DGKI PRH2 ENPP7 SIPA1L1 ZACN DYNLRB2 GRIN2C TEC RPS6KA3 MZT2B ADAM23 KL CCDC102A HABP4 TRPC1 SMC1B MEIOB CIB2 SNX25 CCL27 IL13 SLC33A1 FAF1 GDAP1L1 CSNK2A2 YPEL3 EFS ATP6V0A4 CCT6B ME1 RANBP9 WNT6 KLF2 ANGPTL7 PPP1R14B THEM5 APOO IPO4 ATP8B1 CATSPERE LDLRAD3 SIRPB2 GNAS BMP8A WDFY3 RRAS TCP11 PRB1 SNTA1 A2M ZNF814 SLC2A12 MRGPRX2 PELI2 WRNIP1 CP XCR1 RAD54L PKD2L2 IL1R2 OR3A2 GHRL ABCC11 TXNDC5 COBL RNF43 MRC1 MMP8 PMFBP1 PTBP2 IGSF9B ZC2HC1C COX7B2 ANLN ENO4 ATP9A HSD17B3 TXNRD1 COPZ2 BTBD6 LINGO2 ROR2 ARHGAP42 SLAIN1 RAP1GAP PPP2R3A E2F1 EMID1 UPK1B NEURL2 COMMD7 DNAJC21 GLT8D2 ABCA12 P2RY14 ANK2 CEP55 DOK6 CNTD1 CCDC39 PLEKHA7 TBC1D12 SHBG SUSD4 EXOSC6 HTR2B IMP3 SPOCK3 SLC1A1 GRB14 TMEM65 MUC16 RTN1 SLC24A1 C11orf68 LSM14B SGCG KIF18B FAXDC2 FRAT1 HNRNPD DISP1 ACBD3 ATXN7 GAB2 RRAGD RYK DLGAP5 RPS10-NUDT3 PLB1 TBC1D16 SPATA9 TSR3 PLBD1 POU6F2 DISC1 ALPK2 INO80B LRGUK FOXH1 CEP19 CNTN3 RGPD3 OVOL2 EYS AMBRA1 GJA3 VKORC1 TXNL4A KIF15 HFM1 ICA1 TMEM225B SMAD4 OPRM1 ARIH1 TMEM163 GREB1L CAMSAP3 AVEN CPLX1 SAP30 VTN CPLX2 SCGB1A1 SHC2 RUMY4 ARHGEF18 FOXO1 ARHGEF17 TPGS1 OOEP P2RX5 BAAT ITGB3 YRDC OSBP2 RPS10 ZDHHC11B LRRC8B TTC19 STAT1 RIBC2 BLACAT1 PDE3B MRPL12 GMEB2 UNC5B HSF2BP AGT NLRP9 COP1 UTY SERPINE1 GIMAP5 BATF3 TCEA2 S100A1 PRKCG SLC9A2 LCT OIT3 FLT3 SDC2 MTMR1 ZC3H12B PIP4K2A ZFPM1 ADAM21 UBE2E2 CMTM8 KCNK9 CRLF1 TMEM198 ASPN UBE2R2 STEAP1B DSCAML1 SH3D19 RBM24 PKP4 NUDT13 SOS2 GSK3A SLCO5A1 PRDM16 NCBP2L SSC4D CUBN UBE2M NKAIN1 C17orf78 ECM2 SERPIND1 KDM4A SBF2 TAS2R20 DEPDC4 TMIGD3 FBXO16 WEE2 CCDC85C FAM217A DYRK3 PTGS2 PAPPA GALNT12 VPS54 TIMP2 TMOD4 LIPI NICN1 TAS2R14 PRTFDC1 SELENOO IMPG2 SH2B2 SLC2A4RG DOCK3 JPH3 FNDC5 TP53TG5 B4GALNT4 DRD3 CFAP73 TMEM184A SYNGR4 ZDHHC23 IL19 HOOK2 KIF4A SLC22A4 DEGS2 ZFP91 CCL25 APPL2 DUS1L SCN5A MYBL2 TRPA1 SPTBN4 RGPD2 ZBED4 PINK1 DNAH7 PRDM12 SLC16A4 NAGLU ARL8A PIP5K1B MAPK9 SLC22A14 NXPH4 ZAN EFNA3 ALYREF ECSCR CERS6 BCAR3 RYR1 C5orf58 CDV3 BTBD18 PLCL2 SNX9 SLC5A9 MPZL3 NSUN7 TUSC1 CDKN1C CTSZ CCSER1 EPHB1 SCN11A HECA MBD2 CUEDC1 KMO TRPC5 MNS1 NME9 TMOD1 KCTD16 RBFOX2 CCDC73 NNAT SNED1 MILR1 B4GALT2 STX19 CEMIP WLS INSL6 CCNB2 NR3C2 GML SIGLEC14 CCR3 KCTD14 TMEM158 PHC2 ELL2 CYP3A4 C2orf81 CC2D2A TOM1L1 ZEB1 KCNN1 OLIG1 NRG4 PMEPA1 CSTL1 GJA9 UBAC1 ESR2 TEX28 PDE3A PPP1R3D PGCKA1 ERICH3 RHOU STPG4 GRIK2 TSHB PLPP3 C8orf82 CXorf58 PROSER2 FILIP1L PNMA6A DLG2 CCZ1B SMTNL1 IFI30 BRDT PPP3R1 REC114 ERICH6B PRPH2 BEND4 NUDT4B LRRC4 BRI3 FAM193A ITPKA SIPA1L2 FUT7 FMNL2 MAP2K2 NID1 ESR1 MANEAL HLX TANC1 PBK MAP3K5 PRICKLE4 GRIA3 HLA-G GPR27 FBXO39 MTHFD1L CNTNAP3 NCS1 ZNRF1 FZD6 PPP1R42 CCNY CENPM WNT8B CHKA FAM194C KRTAP5-2 LRRC8C ADGRE1 FAAH2 ZNF732 BEST1 UTS2R CABLES1 KIAA0825 LRRC24 ECI1 RDH12 GCNT7 KHDRBS3 DLL1 PRKG2 METTL24 ZBTB22 RLN3 TOX2 RSPH9 HYAL2 RSAD2 PDCD7 GPR19 OSBP ALCAM COL5A1 ACKR4 TMPRSS5 HPX MSMP GLRX5 CALY EXO1 CCNE1 PARM1 POU4F1 CFAP100 SPON1 TTC23L RNASE2 RUNX2 PLA2G2C CELF6 NSMCE3 SNX7 MAPK8 MXRA7 STK32B LMTK1 PP2D1 TLDC2 PPP1R1B SLC30A8 MANSC4 CDC25A SPATA21 SLPI MTCP1 ETV6 EXT1 RHOXF1 KCNK13 NENF CDK14 NPW DNAAF19 CPO ARR3 CD81 EEF1E1 SPINK8 KLRK1 RASAL2 RNF32 SLC22A15 CC2D2B SMIM24 USP50 SLC35D2 FBXL14 GNAI2 CLEC2L LRRC66 DUSP16 GRHL3 CITED4 MYB SAMD12 GPC5 ANKUB1 CTAG2 EPC2 OVOL3 VSIG4 MALT1 SLFN14 C2orf15 ITIH4 GIPC1 PDZK1 SLC1A2 PIK3R2 DEFB131B AQP8 SCMH1 NFIL3 VWC2L SIK3 CD9 APOH VPS37D TMEM151B GNA12 CPHXL ALK SLCO4A1 PDE6C ACMSD CHST15 GPER1 GRIP1 CD163L1 ASPHD1 MYOF LMOD2 NLGN4Y EEF1G FBXL13 PDE12 NDUFA11 TEX22 CTDNEP1 BAIAP2L1 C1orf105 STAR CLC LRRC9 RALGAPA2 ASPHD2 PRUNE2 TSPAN33 NECTIN3 FRMPD3 DRC8 TOMM20L PRB2 FAM228A COL17A1 EDIL3 MAOA CMC4 WSB2 TAS1R1 DNAH14 SDCBP2 CTAGE15 NR1D2 KCNQ4 CASKIN1 TMEM51 DMTN PARL KLHL10 TMEM238 MPND FNDC10 LAPTM4B MUC4 CCR9 F2 DDIT4L CHRNG FAM20C CAMK2N2 PKDCC ENTPD3 ASXL1 OTUD1 CNNM4 CCDC150 PLCB1 C1S PPAN HDGFL2 GAB1 ARMC9 RASL11B FA2H SNX15 LRP11 SLC5A11 CDYL GRIN2D ACER1 ITIH6 EPHX3 PXDC1 GRIN3B KLF12 ABL1 NODAL YIPF7 CXCL17 SPAG6 SPRY3 PDZD2 ART3 WNT5B CASK GPR143 MS4A4A PNLDC1 C19orf18 C3orf49 ANKRD16 CNPY2 MARVELD1 PYCR2 C1orf141 MAPK11 TUB PRSS38 KCTD4 CLPTM1L SRRD U2AF1 EGLN3 FDX2 DBP KLF13 MLANA RAB32 TNFSF4 RFPL2 AQP11 MED12L HEBP2 GLIPR1L1 B3GALT6 TBC1D2B CDK2AP1 PRR36 TAC4 NT5M HSPA14 CCDC192 EN1 RAB19 CD177 CMTM2 TTLL2 BPI ZSWIM5 FAM81B NME1 ALPK3 SMIM10 RCC1L CABP4 SH3RF1 SERPINI2 TUBB6 KIAA2013 CHRNA1 CEACAM4 FPR2 ZNF358 FAM171A2 CHN2 GOLGA8H NPPA DIO1 BORCS8 PZP RRP36 FOXK2 OVCH1 GDF5 TNFSF12 OR52H1 ECT2L ZCWPW2 CASD1 TMEM121B EGFR TEKT1 ZNF625 SLC18A2 ZNRF2 ANPEP PPP1R3F RBM47 IMPA2 NDUFA13 INSRR ALDH1A3 DEUP1 MYO5B MKRN2OS SLC6A13 RSPH1 ARPC1A MGAT4B CHMP4A PATJ DNLZ GMPR EID2 TEX53 PLA2G12B GPHN CDKL4 CCNQ STK24 PHF10 SMURF1 CHRM5 FABP3 GAN FNBP1L FOXD1 HRAS ABCB4 FREM3 ZBED3 SPINDOC CEBPB LRFN4 CUL3 TAP2 RAPGEF5 UNC5D PGLYRP1 UBQLNL FAM186B SHISA8 OMG RASIP1 IER5L DRC11L CNGB3 AFF3 ZPBP ENTR1 CHPT1 P2RY12 TRAPPC10 ADAP2 DIP2C NPIPB13 KANSL1L PMF1 IRF9 MCM9 CXCL13 ANKRD61 LRMDA SLC26A7 CHRM3 WDR64 RAB4B VSTM2L NDUFC2 CDC42BPA CPB2 SIK1 TMEM203 RARRES1 MYO1D CCDC71L RBP2 CDC34 SLC35F1 IL5 CEP112 CKMT2 ARL14EPL PPP1R35 VEGFB SLC27A2 CFAP299 SMARCD2 GRIP2 ZMYND19 SAP30L PLCH1 MYO1H PDE7A KBTBD12 SLC23A1 C14orf39 GJC2 JUND UBE2S CNMD LY86 TAPT1 SRSF9 PTH2R BCL2L2-PABPN1 C1QA TMEM178A MXD4 MTMR7 COPRS MERTK EVC CELA2B ZCCHC2 PPL ECHDC3 URI1 TACR1 IRAK3 CTSD SNTG2 SIGLEC1 NCK2 IDI2 EVA1B EPHA4 NMU TMBIM4 UST COMMD3 BAALC SLC4A11 BCAR1 PDE8A TEAD2 TAF10 CMYA5 KATNAL2 MBOAT4 TYMS RGS20 BRD7 SERPINE3 DMRT2 MYRIP ZNF98 UPB1 SPATA32 SPARCL1 ARHGEF37 FOLR3 MARCKS FAM89B CARD9 TPRN CABP7 PLSCR2 TNRC6A HSPB8 UPK2 SGK2 PGC SERINC4 LIN7A LHX1 PLPPR3 GRK7 SLC9A5 SPPL3 RUMY3 ABCF2 SPATA1 RGPD8 ADNP2 KCNC3 FRAT2 PHACTR2 MUC1 PRRT1B CTSV MAML3 GAREM1 THRSP TSPEAR RRH FAM184B C11orf65 RCOR1 GPR101 PPP1R16B RNF215 RUSC2 ANGPT2 ELAVL4 MYOCOS KCNJ11 ARMH4 APOBEC3B LRRC7 SLC5A10 TMPRSS11D HCRTR1 TSNAX TUBA4B EEF1AKMT4 PLEKHM2 KIF5C TERF2 ARPC4 ZNF579 CRB2 SLC24A5 ZXDC ZNRF3 PLA2G4A ARG1 CCDC196 AFF2 SLC26A5 ENDOG PWP2 FSCN3 ALKAL2 TUT1 THAP11 SIAH1 TM9SF3 MUSK KLHL5 CCL18 PITPNA ADAMTS13 PFN4 NBL1 KCNQ3 S1PR4 MMP24 SESTD1 GP1BA PVRIG CYP3A7

Column: IMT2-9999-e70172-s002.xls-S13-Table_S13_Significantly_upregulated_genes_in_CD8_T_cells_from_patients_with_severe_disease_compared_with_healthy_controls; IMT2-5-e70172-s001.xls-S13-Table_S13_Significantly_upregulated_genes_in_CD8_T_cells_from_patients_with_severe_disease_compared_with_healthy_controls
Genes (884): CA4 TEX22 HFM1 SMOC1 NT5C1B AIM2 IL1R2 IRF9 ZFP91 SLC2A12 SHISAL2B CD80 LTF DEPP1 RUMY3 CXCL17 GHSR SLC18A2 BMP6 RBP2 LDHD FDX2 GAP43 RMI2 PKMYT1 PGP MTMR7 LRRC66 MUSK CRYBG1 ACAA2 KCNMB3 WLS UBQLNL LRRN4 HOXA7 SPTBN4 ACMSD ZNF775 TNFAIP6 KIF18B TPRG1L MALT1 PDXP TNFSF12 PFN4 SLC27A2 CDKL4 C1QTNF7 RPS10 ZXDC CNGB3 OVOL3 NKAIN1 ZBED4 RGPD8 MYBL2 CDC20 ARPC4 CENPS OPRM1 ECSCR ART3 AURKB PDE3A FBXL14 MILR1 WDR64 SV2C HEBP2 RRH MMP8 ADGRE3 CLPTM1L SMIM24 CPB2 TTK KIAA2013 CHST15 RNF144B ZNF534 SDC2 ENTPD3 KCNK13 TRPA1 WDFY3 PPAN RARB STX19 PLA2G4A ZNF579 SLC46A2 BRI3 FRRS1 MCEMP1 COMMD7 MATR3 BRDT FAM89A PARD6G TSNAXIP1 KCTD4 KDM4A EEF1AKMT4 MOSMO GRIN2D TNFRSF10C C1QC ZNF98 MXD4 TMEM51 CCR3 CABLES2 SMIM18 XCR1 MRPL12 HOXA4 BOLL CFAP99 GNRHR IPO4 LRRC37A3 TEX46 DEFA3 NME1 KBTBD12 SPOCK3 CHAD GJC2 CDK14 TAF10 EID2 NFIL3 NID1 GPR156 RUMY4 GSK3A SAP30L BTBD18 GLCCI1 NLGN4Y UPK1B ABHD14A P2RX5 C5orf58 SOCS1 UBE2R2 GAREM1 MST1R TUBB6 DLGAP5 ADCY3 PLPPR3 AKR1C4 SYNC MTCP1 ARHGEF17 CCDC85C CENPM ZC3H12B PTGS2 ZMYND19 NNAT ANGPTL7 LOXL3 ARL8A GPS2 IL19 RRM2 COG8 KHDRBS3 DLEU7 SLCO5A1 EEF1G UNC5D SPATA21 DAB2IP ASPHD2 CMTM2 PRICKLE4 IMPA2 DIAPH3 CCNE1 DNLZ LHFPL4 CACNA1D KANK3 UBE2Q1 ANKRD34B BORCS8 RUSC2 ZNF547 GNAI2 EYS KCNG2 LCN2 NRG4 TUT1 RNF169 INO80B CCDC102A OTULIN KLF13 TMEM121B MAFB NKX2-3 TSPEAR SMARCD2 BEST1 MKRN2OS OGN GRIP2 SLC35F1 KCTD16 MUC1 DEPDC1 MAPK9 PSMA2 GRB14 VEGFA MRGBP FANCD2OS PGCKA1 INKA2 SLC35G6 EGFL6 MZT2B MTHFD1L ELANE SLPI CTSZ AQP9 CENPB THSD8 BPI DEUP1 KIF20A STAT1 NSMCE3 CNPY2 UBE2C TYMS EVC ATXN7 KCNK9 CEACAM6 ZBTB32 CCNQ MBD2 TNFSF4 NR2F2 VSIG4 CLEC4D SHBG FUT7 SLC39A3 TSPAN33 HLA-DQA1 GLT8D2 GCNT7 C11orf68 GRHL3 VAT1L GNG3 PCDHGB1 UBALD2 SERPIND1 CFAP299 LRRC8B SNF8 GCOM1 AMZ1 PAX2 KIF15 PACSIN3 TIMP2 OR6N1 FAM228A ITIH6 DEXI ELL2 CYP3A7 TPGS1 SLC5A10 CHKB OLFM4 CSNK2B WNT5B ANKUB1 CIB2 BIRC5 ABCA13 C2orf81 SSBP4 A3GALT2 SMAP2 GPR61 FXN TSNAX BATF3 TMED7 PRB1 ENDOG E2F1 NTRK1 PDCD7 CTAGE6 RRAS CAMP PCDHGB4 HLA-DRB1 TUBA4B SMTNL1 CEBPB STEAP1B MFSD6 HNRNPUL2 CHRM3 ITGBL1 CCNY HSPA14 CDC25A ZC2HC1C NXPH4 UCHL1 ABCF2 GJA9 EVA1B FBXO39 ADAP2 CNTD1 TMBIM4 TLDC2 TOX2 MND1 THEM5 LY86 EMG1 BRD7 GALNT12 CCL18 BAIAP2L1 SERINC4 ARMC9 KRTAP5-1 C1S MED12L C9 CCDC73 GTF2H4 FKBP5 VEGFB EGFR JPH3 LRTM3 PYCR2 DMTN IL27 CTSD NCK2 MANEAL LDLRAD3 PLB1 BUB1B C1orf141 CDA TMEM151B STIMATE DUS1L CHMP4A KCTD15 P2RY12 GLRX5 CAMK2N2 ANK2 HPDL RHOXF1 ZNF777 KIAA0408 CCDC71L ARL13A SORCS3 CRLF1 PRSS38 KIF4A TAS2R14 MERTK GPRIN1 BUB1 DDTL OIT3 OOEP DYNLRB2 AUTS2 CTU1 ATP5PO ECM2 ACBD3 IRAK3 SH3GLB2 FAIM2 FOLR3 UTS2R CD9 ZNF852 RETN ECI1 TRPC5 FOXD1 OMD ZSCAN23 ZFPM1 TIMD4 CNGA4 CENPW TEX11 PLEKHA7 MYO1H TREML1 RBBP8 DEFA4 MS4A3 NDUFA7 IL2RG EIF3CL IMP3 SLC35D2 PINK1 BCL3 TEX52 RFNG TSR3 MYRIP STPG4 TPO KLRC4 SLC26A3 NCBP2L SYCE1 SFRP4 ATP1A3 THRSP ACKR4 FBXL6 SLC1A5 SLC22A15 TBX20 CNBD2 SCN11A KIF2C PIP5K1B SPTBN2 CD24 PVRIG FRAS1 TEX28 TPRN ADAMTS13 SYTL3 PXDC1 NENF CHRM5 COMMD3 PRRT1B PRR36 MAP2K4 NDUFA11 CHST4 KLF2 FOXO1 ALDH1A3 CABP7 NUDT4B RBM47 CDV3 KLHL4 HIGD1B MARVELD1 RBM15B DGKI HTR2B GDF5 SNX15 OR1L8 SLC8A1 CDCA5 SDHAF2 METRNL MYO7A PGLYRP1 LRP11 C6orf58 CHSY3 OPN3 TROAP TMEM203 UBE2S SLC26A7 RGPD3 PITPNA ISL2 LDB1 RAB19 FABP3 PHC2 FOXH1 TK1 CD302 PAPPA SDCBP2 SYCE3 CNNM4 TUBA3C RAB9B BCL7C EHF B9D1 ABCA12 SAMD14 HYAL2 MYO5B PCDHGA11 MS4A4A TBL1Y SRXN1 LRRC4 TMPRSS11D JUND SLC2A4RG RNASE2 FAXDC2 MUC16 ASPN YPEL3 CATSPERH NME9 TEX38 DIABLO NPPA RAD54L TFAP2A STK24 CD81 NUTM2E CASTOR2 KMO NDUFB8 PMF1 TXNRD1 MSRB2 SPATA9 C10orf105 CXCL1 CLEC5A LRFN4 TCN1 REC114 CDC45 CASKIN1 NAGLU RASAL2 TAP2 TAS2R20 PRTFDC1 TG SHC2 ASPHD1 C1orf167 TMIGD3 TBC1D16 FNDC5 EIF4A1 MKI67 APOO LIN7A APOBEC3B PPP1R3D DDIT4L FAM186B FPR2 FAM89B LHX1 UBE2M MUC4 SNTA1 GPR153 PKDCC DNAI1 SEMA3G FIGNL2 URI1 SHPK KLHL10 GATA2 NDUFC2 CDKN1C INSL6 CEBPE TMOD4 AFF2 RUMY2 RPS10-NUDT3 SPATA3 PRDM12 CXorf58 GNAS CCNB2 ARPC1A SLC16A14 CCL25 FNDC10 WNT6 SMIM9 MAMDC2 TFF3 ARHGAP20 NICN1 ABHD17C SPACA5 MRAP CXCL13 KRT23 ITGB3 XIRP2 CEACAM8 OSBP SUCNR1 CEP55 CHRND ALPL C11orf65 HIGD1A IL7 RYR1 GPR142 NBEA MPO SLC16A4 LRCH2 ALPK2 EFNA3 CELA2B DTL METRN ANXA3 FAM171A2 LHX4 ARHGAP24 ARPC1B MGAT4B NEIL3 SMC1B C3orf49 AVEN GOLGA8H GRIN3B GABRR2 S1PR4 CTLA4 EEF1E1 COPRS GIMAP5 ANG IRF4 CCDC196 SLC26A5 ZACN ANKRD9 IGFBP2 CARD9 BTBD6 PTGER1 CD163L1 G0S2 ACOT7 RBFOX2 AGT XKRX CCDC39 CPA6 PPIC HOXC9 SRM RHOU COL9A3 AOX1 SPATA1 GINS2 E2F8 CABCOCO1 RRAGD PKD2L2 SAP30 ALYREF PIK3R2 PAX9 HS6ST2 PHLDA3 FAM81B C14orf39 A2M PGC NCS1 FRAT1 CD38 TNS3 CLC UPK2 ADAMTS17 CASK ANLN TXNL4A ELAVL4 BCL2L2-PABPN1 HOOK2 IL22RA1 NPIPB13 SPARCL1 ADGRA2 SLC6A3 C8orf82 CD177 TSLP CIDEB HRAS JMJD7 CREB3L3 U2AF1 TMEM158 SGMS2 TEDC2 RAB4B B4GALT2 SYNM CHN2 IFI30 SLCO4A1 CRISP3 VKORC1 SPAG6 THAP11 S100A12 CP SCGB1A1 POU6F2 LSM14B TRAPPC10 RSPH9 TTLL2 MAP2K2 FNBP1L FLT3 USP50 SLC22A14 NSUN7 HLA-G GPR19 MPND C1QA PLBD1 PP2D1 MRC1 ZNF565 USP9Y CCDC92 BCAN PAX8 SPC25 ANGPTL2 GPR143 CAV1 CEMIP MAPK11 PARL COL10A1 FAM217A BMP8A CENPF GRB10 BEX1 GP1BA ST6GALNAC5 C7orf25 TMEM238 NT5M PMEPA1 S100A8 THBD COX7B2 KLRK1 SNX7 SPINDOC CDK2AP1 LFNG CKMT2 HLX LIPI BACC1 VPS37D E2F7 ARG1 ANKRD16 GJA3 SRSF9 ARL6IP1 BMX YRDC SORBS2 SPRY3 PBK BOLA2 SLAIN1 ANKRD53 PPP1R14B IL21 B3GALT6 PRB2 CEACAM4 DMRT2 HDC DNAH7 PLCH1 LRRC9 TMOD1 CAPSL ITPKA ASPM C1orf105 DACH1 TPX2 SLC24A5 CLDN2 PALD1 SLC9A5 TGM4 TXNDC5 HBG2 RNASE1 GML HLA-DRA ERICH2 SOWAHD S100A9 HCRTR1 RRP36 PZP CUL3 COL16A1 PMFBP1 SPINK4 PLA2G2C ABCC11 TMEM200B ZNRF1 SYNGR4 PPP1R35 PSAT1 NDUFA13 CEBPD GNG12 DCDC2B FILIP1L OVOL2 HCN2 HABP4 KCNC1 FRAT2 SLC24A3 VCAM1 ERICH3 CDC34 SSC4D ABHD17A KCNN1 COL17A1 MXRA7 ENTR1 FBXO10 EPB42 NEURL2 VGF KRTAP5-2 PDK4 SAA1
